Source: Rummagene, which extracts columns of genes from supplementary tables. Genes are given as human symbols even where the study used another organism, and not in the table's order.

Genes (285): CADM3 FRY CSF1 BLZF1 SLC11A2 GBP5 LST1 THSD1 IL1RN TIMP4 HRCT1 TMEM229B TRIB1 TNFSF13B WSCD1 APOBEC3G IRS1 CLDN14 HAPLN3 TLR2 PLPP3 RASGRF2 TMEM106A TFPI2 CXCL10 NAMPT SEMA3C INHBA BRI3BP MXD4 GJA1 MT2A NRP1 TRIM22 NFKBIA ETS1 LYN DOCK4 PTPRB PLAUR PTGS2 MAFF ABCA3 ABLIM3 ARRDC3 CD93 B4GALT1 TCAF2 KCNK15 P2RX7 CXCL2 GPRC5B CD47 ERN1 DDX60L IRAK2 ZNF395 POU2F2 TNFAIP8 SOX17 CXCL3 RHBDF2 E2F2 SLC26A2 ID1 CTSS CCDC71L RAPGEF5 NFKBIZ GBP3 WARS1 PLAU GBP2 LGALS9 NT5E RRAD ACTBL2 DUSP4 APLN LAP3 BCL6B SLC16A6 GMPR NFKB2 DYSF NEURL1B NPR3 DSP LHX9 LIMS2 CA2 FGF5 IL32 DIO2 IL1A TNFAIP6 ETV7 IL23A PLA1A FOSL1 JDP2 HLA-F SQLE CXCL11 CNDP2 RTP4 C3 SMAD6 PID1 KDR OASL NKX3-1 RALA SAMD9L IL18BP ARID5A ICAM1 SMOX JUNB THBS1 ADAM8 INSIG1 STC2 IFIH1 NR4A2 HMGA2 HDAC9 CXCL6 ESM1 CACNA1A HHIP LRRC20 CLDN1 ZC3H12A SEMA3D SGIP1 MX2 PHLDB2 KBTBD8 MYO1B TRAF1 NFKB1 DSE C17orf67 GCH1 TMT1A CNKSR3 PLAT ABI3BP LAMC2 KITLG SEMA6C IRF1 SLC2A6 BIRC3 LTA HERC6 BMF DRAM1 IL1B TSC22D3 ROR1 RAB42 TYMP C2CD4A GREM1 TMEM156 IL7R LTB OPTN CX3CL1 LAMP3 SDCBP2 SEMA3A GDF15 RPGR TNFSF10 IL4I1 NFIA C1S SAMD9 HSH2D PDK4 TSC22D1 RIPK2 MYLK NEBL HECW2 PTX3 LDLR NDRG3 CXCL8 SAA1 GBP4 DHX58 NEURL3 SLC16A12 SLC7A2 PHLDA1 G0S2 C1R VCAM1 ATOH8 BCL2L11 LAMB3 TAP1 SAMD1 TNFAIP2 KCNJ2 BATF2 CCL20 CYLD SNTA1 SAT1 NAV3 IFIT3 RIPOR3 IL6 LIPG LACC1 MAOA NFKBIE GPR176 PSTPIP2 IKBKE ODC1 SPSB1 ITGA2 SAA2 IL24 ISG20 ZC3H12C C1QTNF1 JAK3 ANGPTL2 SECTM1 RIGI TNIP1 SELE USP54 PLA2G4C GALNT15 DNER TNFRSF21 CCL5 MSX1 CAVIN2 TNF IER3 SLFN5 NUAK2 CSF3 SLC12A2 CEACAM1 DAB2 IFIT2 TM4SF1 HMGCS1 SYNE1 FST CXCL5 CLEC4E COXFA4L3 JAG1 BHLHE40 NTN4 ZBTB16 GBP1 SERPINE2 CCL2 CD44 KCNT2 C2CD4B RELB TNFAIP3 PER1 PLEKHA4 TRIM47 LRG1 PDGFC ADAMTS6 WTAP CXCL1 IFI35 ANGPT2
Column: Data_Sheet_3.XLSX-BMECs_B_bavariensis-Unnamed_1
Caption: (251 upregulated and 44 downregulated) were identified in the cells induced with B. bavariensis (**Supplementary Data Sheet 3**)  Click here for additional data file

Genes (286): GPR176 RALA CXCL3 THSD1 SEMA3C JDP2 LIPG RPGR BLZF1 CCL20 DYSF HRCT1 SQLE TYMP WARS1 ACTBL2 LIMS2 OPTN KDR PTPRB NFKBIZ TNFAIP2 ZBTB16 CCL5 CTSS CNKSR3 SECTM1 SLC7A2 BRI3BP SAA1 TRIM22 SEMA3D ZC3H12A C1R NFKB1 CLEC4E C17orf67 ESM1 HMGA2 SLC26A2 LRRC20 USP54 SYNE1 LDLR NPR3 INHBA CCL2 SELE LGALS9 HDAC9 C2CD4B PLAT IER3 C2CD4A HECW2 COXFA4L3 TNFAIP3 SOD2 SLC2A6 IL1A CSF3 MYO1B LHX9 MT2A CADM3 CLDN1 GBP5 CNDP2 ZNF395 CD47 ODC1 DIO2 MAOA VCAM1 ROR1 KCNJ2 FRY SAA2 PLAUR SLC11A2 CAVIN2 GDF15 BCL2L11 PLAU ARRDC3 ADAM8 ADAMTS6 HERC6 IFI35 CX3CL1 CD44 POU2F2 RELB ARID5A IL18BP RTP4 ETV7 BMF TNIP1 LAMP3 SDCBP2 GPRC5B TMEM106A SLC16A12 PSTPIP2 GREM1 LAMC2 SAMD1 C1QTNF1 WTAP NRP1 PLA2G4C TCAF2 TNFAIP6 NEURL3 IRS1 OASL GMPR BATF2 PID1 IRAK2 LYN DNER KCNT2 IL32 CSF1 TFPI2 NUAK2 ISG20 NFKB2 TNFSF13B LAMB3 GJA1 CXCL5 KITLG NDRG3 HMGCS1 NT5E MAFF RRAD TMEM229B ATOH8 DHX58 CXCL1 SMOX SLC12A2 APOBEC3G SLC16A6 ERN1 SPSB1 RHBDF2 IFIT3 CCDC71L ABI3BP DSE GBP2 NFKBIA WSCD1 ETS1 SGIP1 CLDN14 SAMD9 TIMP4 DSP TMT1A CA2 NEURL1B RASGRF2 KCNK15 TNFAIP8 ID1 TNFRSF21 NEBL GBP4 PTX3 SEMA3A APLN GCH1 STC2 IL4I1 MYLK RIPOR3 SMAD6 TRIB1 LRG1 ZC3H12C NKX3-1 SAT1 NFIA IFIH1 RAB42 NR4A2 CXCL6 PER1 DRAM1 JUNB RIGI PHLDA1 NAMPT DDX60L IL6 DOCK4 G0S2 PHLDB2 CXCL10 FOSL1 FST GBP3 NFKBIE TM4SF1 SERPINE2 JAK3 TNF TRAF1 LTA TLR2 TMEM156 NAV3 PDK4 RIPK2 ANGPTL2 LAP3 KBTBD8 BCL6B SEMA6C IRF1 HSH2D IL1RN MSX1 C1S DUSP4 ABCA3 JAG1 PDGFC CEACAM1 ITGA2 ABLIM3 B4GALT1 SNTA1 LACC1 LTB TSC22D1 HAPLN3 NTN4 P2RX7 PLA1A CXCL11 MXD4 TSC22D3 HLA-F BIRC3 ANGPT2 C3 CACNA1A RAPGEF5 CYLD IL24 PLEKHA4 IL1B THBS1 CD93 ICAM1 CXCL8 SOX17 DAB2 CXCL2 TNFSF10 TAP1 MX2 LST1 PLPP3 E2F2 FGF5 HHIP BHLHE40 GBP1 IL23A IL7R INSIG1 IFIT2 IKBKE SAMD9L SLFN5 GALNT15 TRIM47 PTGS2
Column: Data_Sheet_3.XLSX-BMECs_B_bavariensis-Unnamed_2
Caption: (251 upregulated and 44 downregulated) were identified in the cells induced with B. bavariensis (**Supplementary Data Sheet 3**)  Click here for additional data file

Genes (285): JUNB PDK4 PHLDA1 SERPINE2 IL24 SMOX ID1 PHLDB2 MAOA IL1B CTSS CCL5 APLN GCH1 LDLR LACC1 CADM3 CSF3 SLC26A2 RPGR TM4SF1 SAMD9 DIO2 CEACAM1 TYMP SLC16A12 TRAF1 ERN1 NEURL3 LAP3 C17orf67 SLC7A2 IRF1 CA2 TMT1A RASGRF2 ADAMTS6 TNIP1 HLA-F RIPK2 GPR176 ANGPT2 LRRC20 KBTBD8 TSC22D3 MX2 P2RX7 ISG20 SAMD9L GBP5 NT5E THSD1 ODC1 USP54 TNFSF10 NFKBIA ADAM8 PID1 C1R IL7R CLDN1 GPRC5B DAB2 B4GALT1 C1QTNF1 SAA2 RELB RRAD SLC2A6 TNFAIP2 CXCL8 NAMPT DDX60L KCNJ2 E2F2 LAMP3 PTX3 NDRG3 IFIH1 ACTBL2 TNF BCL6B ABLIM3 SLC11A2 SNTA1 TMEM156 CLEC4E IL1A SAMD1 SLC12A2 NFKBIE GBP4 SEMA3D CXCL10 LAMC2 BATF2 APOBEC3G GBP1 TNFRSF21 VCAM1 SEMA3C CXCL6 PLA1A OASL LRG1 G0S2 INSIG1 CNKSR3 LST1 DSP CD44 RTP4 KDR CD47 ZC3H12A SMAD6 NAV3 IKBKE NR4A2 MSX1 C2CD4A STC2 KCNT2 TRIB1 CXCL2 IL32 ROR1 MYO1B IL4I1 SYNE1 RIGI SQLE MAFF GBP2 NEBL TNFAIP8 MT2A PLAT FOSL1 HECW2 GBP3 CXCL3 TNFAIP3 DNER KITLG POU2F2 NFKB1 DHX58 SELE LHX9 NFKB2 TRIM47 LGALS9 WSCD1 RAB42 NKX3-1 C2CD4B IL1RN PLAUR LYN SPSB1 BLZF1 GREM1 C1S JAK3 NFKBIZ MYLK SOX17 IRAK2 TRIM22 HMGA2 FST GALNT15 PLEKHA4 KCNK15 NUAK2 ZC3H12C TIMP4 TNFAIP6 PLPP3 IFI35 PLAU HDAC9 GDF15 RALA JAG1 INHBA GMPR CNDP2 TAP1 DUSP4 ARID5A LAMB3 NRP1 SLC16A6 CXCL1 C3 DSE THBS1 MXD4 PDGFC ESM1 IFIT3 ETS1 RHBDF2 BRI3BP DOCK4 LIPG BIRC3 IL18BP SGIP1 CCDC71L SAA1 HERC6 LTA NFIA PLA2G4C ATOH8 NPR3 RAPGEF5 TSC22D1 FRY COXFA4L3 DYSF FGF5 CXCL5 HHIP IER3 NEURL1B CX3CL1 IFIT2 SECTM1 CYLD TMEM229B ARRDC3 LIMS2 WTAP ZNF395 CLDN14 ITGA2 BCL2L11 PTPRB GJA1 SDCBP2 CCL20 ANGPTL2 TNFSF13B PSTPIP2 SEMA6C IL6 HRCT1 JDP2 WARS1 DRAM1 CSF1 IRS1 RIPOR3 PER1 ZBTB16 CACNA1A ABCA3 ABI3BP SAT1 OPTN CXCL11 ICAM1 CCL2 LTB HAPLN3 BHLHE40 NTN4 TCAF2 IL23A SOD2 TLR2 CD93 HSH2D HMGCS1 TFPI2 SLFN5 BMF CAVIN2 TMEM106A ETV7 SEMA3A
Column: Data_Sheet_3.XLSX-BMECs_B_bavariensis-Unnamed_5
Caption: (251 upregulated and 44 downregulated) were identified in the cells induced with B. bavariensis (**Supplementary Data Sheet 3**)  Click here for additional data file

Paper: PMC8606740
